Paper: PMC10082832 (part 2 of 2)
Gene lists read by software from the paper's tables and supplementary files (Rummagene). Names were converted to human gene symbols, whatever the organism studied; row order is not kept.

Column: 41467_2023_37377_MOESM11_ESM.xlsx-Figure_S7-Fig_S7
Genes (31): KLF6, WT1, ZBTB7B, KLF9, SP4, SALL2, KLF10, KLF5, KLF15, KLF4, ZGPAT, SP2, TFAP2A, CREB3, E2F3, ZBTB7C, NFKB1, EGR1, PATZ1, DDX20, MAZ, KLF3, SP3, NKX2-5, PLAG1, KLF13, CTCF, VEZF1, SP1, ELF5, TEAD2

Column: 41467_2023_37377_MOESM4_ESM.xlsx-Data_S1-Antibodies
Caption: Antibody information, including dilutions and validations, are detailed in Supplementary Data **1**  Supplementary Data 1
Genes (20): KLK7, KRT17, SPRR1A, S100P, KRT80, ADGRF1, KRT10, RND3, ELF3, STEAP4, LCN2, DSG1, SBSN, CXCL17, LYPD2, PSCA, TIMP2, GPR15LG, MACC1, RDH12

Column: 41467_2023_37377_MOESM5_ESM.xlsx-Gene_List-Statistical_test_Wilcoxon_Rank_Sum_Test
Caption: dissociated into single-cell suspensions, and subjected independently to 10x Genomics Chromium RNA sequencing (Fig. **2**)  Supplementary Data 2
Genes (1186): DDIT4, AJUBA, CKB, HSPG2, AURKB, RNASEH2A, MAFG, VILL, PTPN14, SLC1A6, KIFC3, STX3, P3H2, PEG10, SERPINB4, FBXO5, MRPS6, CSNK1E, MISP, CENPK, CD276, SLC1A3, JAG2, CLDN1, LGALSL, GRAMD1A, FAP, SIRPA, HMGA2, TMC4, SAA1, PDZK1IP1, RNF39, TXNRD1, SLC43A3, TP53INP2, SERPINE2, CEACAM5, LLGL2, TRIM47, FSCN1, TANC2, GTSE1, USP6NL, GINS2, AIF1L, BCAM, SDR16C5, CTDSP2, STOM, PLEK2, KLF4, SAMD12, ANXA11, TACC3, ABCG1, BPGM, SPTBN1, NRARP, TROAP, MT1E, CDC42EP5, ELF3, MUC15, CORO2A, OCLN, WFDC2, ASS1, GLUL, PPL, SASH1, SECTM1, PHACTR2, BIRC3, IDS, CFAP251, ITGA5, BNC1, COTL1, TNFRSF21, CAPN2, ABHD4, NECTIN4, FCHO2, TSC22D1, TMEM80, TNC, PALLD, SNX18, CALML5, SH3PXD2A, HSP90B1, IGFBP6, KLK10, MMP1, KRT1, HMGB1, IL36RN, IVNS1ABP, HNRNPH1, AGR2, PDP1, SFRP1, CENPM, FMR1, ADIRF, SPINT1, KRT86, TSPAN1, PRXL2A, MCM2, LGALS1, SH3TC1, TAOK1, SGO2, TYMP, RAB11FIP1, TMPO, TSC22D3, GJA1, ITGA2, PLXNB2, CDCA8, ETS2, INF2, APP, HMGN2, MMP14, TUG1, AOC1, B4GALT5, BCAR3, SAMD9, ITGA3, TMEM63A, B2M, PLEKHA7, EIF2AK2, LMO7, NEK2, DTYMK, H2AZ2, NR1D2, ADGRF1, CCDC14, AGFG2, SH3BP5L, DKK3, H1-10, CHEK1, LY6E, FOXC1, PPDPF, PSCA, SLC25A23, SLC3A2, ACVR2A, TMEM125, METRNL, KIF11, SRD5A3, KRT15, TGM1, SLFN5, GLS, WSB1, EZH2, MAL, EPPK1, CCND2, MFAP2, MROH6, GCNT3, UGCG, SH3BGRL2, PTK7, HSPB8, PTPRK, FLG, SQSTM1, MYLIP, CD63, COL12A1, CRYAB, MKNK2, HES4, TMEM40, PEA15, SLC39A6, C12orf75, ANTXR2, MRC2, MTUS1, NUAK1, SPECC1, TENM2, PARD6B, TMEM45A, ODC1, BCL2L11, PMEPA1, GRHL1, GPX1, CDT1, TGFB1, WEE1, TOB1, UBB, S100A7A, AKR1C3, DUSP6, GLTP, COXFA4L3, LGALS3, ARL5A, FGFBP1, S100P, KIF23, VSTM2L, NUSAP1, ALCAM, CTSB, MFSD6, SLC6A15, AFDN, RNF103, LAMB1, YTHDC1, C15orf62, ISG15, MARCHF3, RABGAP1L, ZNFX1, ARHGEF28, ARHGDIB, CSTB, DAPP1, SLC20A2, DBF4, CDC42EP3, ERO1A, EIF4EBP2, CD99, PDE4C, ARID5B, CREB3L2, TAB3, ZNF503, CCNB1, MT1F, S100A4, ABCA12, ATG9B, PHACTR3, MOB3B, TXNIP, SPON2, CDKN1C, PIM1, NMU, SMC2, KRT4, CD46, ADAR, ESD, SPRR3, RRAS, RBM47, CSRP2, FNIP2, SLURP1, MALL, LPGAT1, SERINC1, UBE2S, CTSS, DENND2B, SLC17A5, NAPRT, DUSP5, TRAF4, SLC7A1, H2AX, IGFBP2, ANKRD13A, DPYSL2, CAST, NAMPT, PXN, ITGB8, MGST3, HELLS, WLS, TGFB1I1, LMNB1, TP63, MCM4, IKZF2, FNDC3B, PDPN, DGKH, HMOX1, LPAR3, FST, CA9, RTN3, LRP10, FTL, ACTB, AFF1, GPRC5A, MSLN, HOPX, NUF2, BEST1, ZYX, FXYD5, LYPD2, TNIP1, ARHGAP11A, LGALS7B, H2AJ, VSIG2, FSTL3, SPRR2A, ACTG1, SLC44A2, SPRR1B, ABCC3, APOL6, KCNK7, PKN2, ARPC1B, HMMR, TJP3, HLA-B, SLC7A5, RNF213, OVOL1, WASL, MPZL3, COL17A1, H1-1, ERRFI1, FANCI, ANLN, KLK8, SLCO4A1, ASAH1, CCNB2, AZGP1, PINK1, MMP10, PKP2, CDH13, NCF2, NABP1, BMP2, DLK2, VGLL1, MYO5B, SAA2, ITPRIPL2, SREBF1, ECT2, SCNN1A, TRIM2, RDH10, MUC20, KCTD11, DTX2, PI3, SCG5, GALNT5, TAPBP, RHOV, PRR11, ABCA1, C1orf116, VAV2, GABRP, AURKA, EPS8L1, MLPH, TBC1D15, EZR, ALDH1A3, GSTO1, LAMA5, NCAPG, DUT, PDLIM7, ZFAND6, CDKN3, TGFBI, LAMB3, DNMT1, MT1X, PRSS8, PLA2G2A, MBOAT2, ABHD5, PTPRU, DST, IER5, PLXNA1, PLEC, CDKN1B, PPP1R15A, VSIG10, INHBA, COL4A6, TM4SF1, IFITM3, TOM1L2, NFIB, CKAP2, MOB3A, BUB1B, CHMP1B, MYEOV, CAVIN1, NASP, PSIP1, CST6, ULK1, TMEM132A, TMC6, KLK5, CDC50A, NET1, SLC45A4, SGO1, FADS3, GOLGA8A, IL32, PTGFRN, PHGDH, GPI, DSG1, LRATD2, NDRG2, PRSS22, DKK1, ARAP2, TMEM106B, SLC6A8, TMEM59, CLMB, TUT4, RIPOR1, CTSA, ERV3-1, CAVIN3, P4HA1, MUC1, DHFR, COL7A1, TNS4, SCD, SPRR2E, NEBL, SORL1, BCAS1, ARRDC3, ERBIN, SLC16A3, MME, ESCO2, TIMP1, TIPARP, TRIM38, SEPTIN8, KIF2C, MAPK3, FOXO3, B3GALT4, KRT18, ZNF117, GRAMD2B, HSPA1B, TAOK3, PER1, PLS3, HELZ, TGFBR2, LRAT, BUB1, REL, IFI35, FBLN1, AP2B1, CLIC3, SCAMP2, A2ML1, COL4A2, XDH, HILPDA, RMND5A, KRT13, ARLN, PBK, ANXA9, AQP3, CTSZ, AHR, EXPH5, IL1RN, RPL39L, OPTN, ACSL3, H2BC21, SH3KBP1, ERBB3, INPP4B, SERPINB3, TNFSF9, KIF14, CAMK2N1, PKN1, ABLIM3, CXCL17, H1-4, HDAC7, TACSTD2, AMOTL2, TCOF1, CREBRF, CYB5A, CKS1B, PDE7A, MET, TC2N, H2AC6, CKS2, ATP6V0A4, CDH3, ACAT2, ZBTB4, LTBP4, PTK6, GPNMB, PCLAF, MAFF, SERPINH1, RANBP9, CTHRC1, ANKRD37, H1-0, TYMS, SUSD6, IRF7, BRCA1, TNFRSF12A, LPIN1, PHLDB2, NDC80, PFKP, PPP1CB, LARGE2, SFT2D2, MYO6, RDH12, ORC6, IRF1, VEGFC, SLC1A5, ADM, KRT75, H2BC12, DLGAP5, CTNNAL1, ARL4C, DUSP10, TTC9, TUBA1A, DNAH11, CDK18, COL4A1, IGFL2, TMC5, THEM5, CYP4B1, PLK1, AKAP13, LGALS3BP, HCFC1R1, ZFAND5, SMTN, VIM, KRT8, APOE, PKM, SHC1, HJURP, GLRX, LDLR, BNIP3, SPAG16, RAI14, DDX39A, PLAAT2, TNFAIP2, ALDH3B2, LASP1, DSE, LGALS9, RRAD, FEN1, TPST1, CDCP1, ASCL2, WBP2, FOXM1, MKI67, SEPTIN9, HK2, CD55, ZNF83, HLA-C, UBC, WFDC5, DHRS3, PTHLH, TMEM127, PLAAT4, SLC16A1, GGCT, RNPEPL1, BMPR2, BRCA2, KLK11, C6orf132, ACTN1, RASGEF1B, ARHGEF10, ITGAV, TIMP2, CMTM3, PHLDB1, HLA-E, PCSK9, FAM3C, KRT80, RAD51AP1, CENPE, SPRR2D, SERPINB2, BASP1, HEPHL1, BICDL2, KLK12, CA13, FBXO32, PNPLA2, GDF15, CDCA7, LITAF, PTPN13, NTN4, BNIP3L, PMAIP1, CDCA7L, TGM2, SH2D4A, SLC39A13, MELK, ARL6IP1, BHLHE40, SMIM22, IDH1, TUFT1, KLK7, INSR, ZRANB1, CD164, SLC7A8, DEFB1, CTSL, CLOCK, PAQR7, CENPF, UNC93B1, SOD2, HSPA1A, STON2, VOPP1, CHST2, TMBIM1, EGLN3, AGRN, SYTL2, TINCR, ITGA6, PIP, EPHB3, IL4R, CCNA2, CLINT1, NEDD4L, SLPI, RSF1, BBLN, HLA-A, TINAGL1, CYSRT1, SNCG, CTSV, CTSC, H2AZ1, KIFC1, TMPRSS4, NUPR1, CA2, ADAM9, PDGFA, KRT23, SPTSSA, FUT3, MACC1, FOXP1, PITX1, FAT1, PCNA, TUBA1B, PRR15L, SRGAP2, NSD2, RBMS1, CLDN7, CLSPN, TNNI2, IMPA2, H2BC5, FUCA1, KCNK1, ID3, PLIN2, IFI6, CLDN4, EPB41L4A, KRT7, MCM5, SMC4, UCP2, CEACAM7, SPATS2L, IRX4, PLA2G4E, FAM3D, TUBB, SYNPO, ZNF185, SCEL, CHPT1, CA12, CTNNB1, ATP1B1, PCDH1, PPM1K, RECQL4, SLK, IFRD1, PRDM1, SYT8, STN1, RTTN, MAP3K8, STS, MPRIP, HSPA5, FAM107B, ETS1, TUBA4A, PICALM, DAPL1, NR1D1, DSC2, CDC20, C3, SEMA3C, VMP1, STEAP4, GCHFR, CENPA, EHF, NR2F2, SLC60A1, MUC4, STK38, BAZ2B, LOXL2, NT5C2, BAG1, DGAT2, LYNX1, CAV1, KIF1C, SNX8, CDKN1A, KIF4A, SPARC, MAD1L1, SLC11A2, ST3GAL4, IFITM2, CNFN, TUBB4B, TUBA1C, SLC39A14, TNFSF10, CD109, ZNF395, MED24, SLC2A1, DTX4, MARCO, SERPINE1, GPX2, FHL2, MND1, LAMA3, PDK1, OXSR1, CTSD, UBE2C, RFLNB, CPEB4, SEMA4B, CCNL2, STC1, SUN2, TM7SF2, SAMHD1, SLC38A2, ABL2, NPW, STMN1, GAN, CAV2, HPS5, USP53, CDK6, SMIM5, PSORS1C2, ENC1, TPM4, EFNB1, EXT1, EGR1, ANXA5, NFKBIZ, ASPM, SLC6A14, MUC16, DUSP1, PCMTD1, ST3GAL5, IFFO2, CDCA3, GABARAPL1, LCN2, CITED4, ABLIM1, NDRG1, SPINK5, KLF7, SRGAP1, JMJD1C, B4GALT1, ZBTB38, B3GNT3, FDPS, BCAT1, PTTG1, GNAQ, MAD2L1, FLNA, H1-2, SACK1G, ZFP36L2, KIF13B, ITGB1, STAT2, TTYH1, TPCN1, SLC38A5, KLF3, TENT5A, GDPD3, EVPL, SDC4, MXD1, TRAM1, STK10, ZNF281, CFLAR, LNX1, TPM2, ANXA3, FLNB, UPP1, TPX2, NATD1, ECM1, OGA, PHF19, PARP14, THBS1, CITED2, MCM3, RYBP, FBLIM1, IER3, EPHA2, ITGB6, KCNN4, BACH1, KLK13, KLF6, PADI1, OAS3, SECISBP2L, PDLIM5, JUN, UBALD2, HECA, TSPAN14, MAB21L4, MYBL2, RND3, ASAP2, CENPW, CASP14, PLXNB1, LRATD1, COL18A1, RPS6KA1, HMGB3, CCDC9B, RRM2, CCDC69, TOR1AIP2, RAC2, YPEL3, PLAU, CD82, BIRC5, PTGES, PFKFB4, TIMP3, KRT81, POF1B, DEPDC1, TMEM86A, CLCA2, PDLIM1, SRPX, PTK2, ITGB4, FOXQ1, PGF, CDCA5, KRT78, REEP3, NIBAN2, EMP3, SDCBP2, MMP28, TACC1, FGFR3, CEACAM6, HERC6, TRIP10, ABTB2, SOX4, ANXA2, PAG1, EPS8L2, FNBP1L, FERMT1, OTUD1, FAM162A, SDCBP, PTMS, IVL, CEP55, ARHGAP21, KIF20B, TJP2, PPP1R18, HMGB2, EMP1, DEK, PIK3IP1, RBBP8, RIPK4, OAS1, UPK2, THBS2, MED15, IGF1R, ABHD17C, BMP1, CKAP2L, H4C3, P4HA2, NCOA2, SLC20A1, PLAAT3, LIPH, SORT1, SLC15A2, SPRR1A, TGFA, LDHA, PLK3, SNAI2, CHI3L1, NCOR2, CD70, GADD45B, TRIML2, ABCD1, SMURF1, FLRT2, MAL2, LCE1F, KRT6B, HPGD, VSIR, SERPINB1, NRIP1, KLK6, PTTG1IP, SACK1A, KRT6C, ANXA1, MSMB, CBX6, TGIF1, CALML3, FEZ1, CMBL, GCLC, ARRB1, KIF13A, MARVELD1, CLDN12, SULT2B1, NBR1, TMPRSS11E, EEF1A2, C1orf226, MEF2D, F2R, DBI, RBMS2, H1-5, SCNN1B, VWA5A, CUX1, LYN, SMS, KNL1, MYO1B, GALNT2, TK1, ANO8, TOP2A, CSGALNACT1, MT2A, CKAP4, PIF1, ATOSA, KLHL24, ALDH3B1, FRK, UBE2H, F3, TFPI2, UBE2D1, ZSWIM4, BCL2L1, CAMK2G, QSOX1, GJB2, MUC21, TLE5, SCRN1, VEGFA, IRS2, LYPD3, HBP1, LAMC2, SPNS2, AMIGO2, ATP10B, PYGL, FAM111A, GSN, HEG1, ATAD2, GPR15LG, KPNA2, GPD2, PRC1, LY6D, ELK3, PRSS27, GGH, TMEM184A, GRB7, CDYL, RAD21, DSG2, TRIM56, NCCRP1, SLC7A2, CGN, ITPRIP, ACADM, SAT1, CYLD, YPEL2, CSTA, GABRE, NFKBIA, COL16A1, PARP9, FOSL2, AKR1B10, CRABP2, RAB32, ANKRD36C, CXCL14, ABHD2, PATJ, H1-3, UBE2T, NDFIP2, HSPH1, DUSP4, PHLDA1, VTCN1, TXNDC17, S100A12, AVPI1, UBL3, PTPN3, PLSCR1, HTRA1, ZNF292, MDFI, CLSTN1, PKMYT1, GCC2, IGSF9, TEAD1, CARD18, VPS37B, DCBLD2, CDK1, KLHL35, CCNG2, FABP4, MYH9, CDC25B, GJB6, MYH14, DIAPH3, IFI27, FN1, RIOK3, MCM7, LMNB2, MMP9, LIMA1, MAF, SERPINB13, SBSN, TAX1BP1, MAU2, GBP3, SH2D1B, SERINC2

Column: 41467_2023_37377_MOESM5_ESM.xlsx-HeatMap_gene_list-Statistical_test_Wilcoxon_Rank_Sum_Test
Caption: dissociated into single-cell suspensions, and subjected independently to 10x Genomics Chromium RNA sequencing (Fig. **2**)  Supplementary Data 2
Genes (55): PDLIM1, MSMB, H2AZ1, CDC20, IVL, CHST2, SLC3A2, SCG5, ATAD2, GAL, TMEM45A, DST, TXNDC17, PDZK1IP1, COL17A1, MT1X, SLC6A8, MMP10, SPRR2E, MMP1, RPL26, SLC7A5, CENPF, TOP2A, MCM3, LY6D, ITGA6, GINS2, SBSN, FAM3D, CEACAM6, CTSC, DNAH11, SPRR1A, KRT6A, CEACAM5, DMKN, FABP5, LOXL2, KRT6B, GPR15LG, NDRG1, MKI67, S100A7A, CA9, EGLN3, KRT10, LAMB3, KRT5, FN1, MAL, CXCL14, UBE2C, INHBA, ASS1

Column: 41467_2023_37377_MOESM5_ESM.xlsx-Pseudotime_list-pseudotime_gene_list
Caption: dissociated into single-cell suspensions, and subjected independently to 10x Genomics Chromium RNA sequencing (Fig. **2**)  Supplementary Data 2
Genes (126): SPRR2D, CAMK2N1, RAB25, TMEM40, ITGAV, LAD1, CSTA, S100A12, CLSTN1, SLC2A1, CALM2, DSG1, AGRN, PDZK1IP1, CKS1B, PDPN, FAM162A, LRATD1, MGST3, TAGLN2, KRT5, CENPA, RAMP1, KLF7, RHOC, ARL5A, PTMA, CTNNBIP1, TPM3, NASP, PARK7, UQCRC1, JUN, FAP, FN1, ITGB4, CENPF, KRT14, TINAGL1, TP63, ODC1, ID3, DCBLD2, ENO1, S100A2, SPRR1A, SERINC2, S100A6, YBX1, ARPC2, NECTIN4, SPRR1B, HES2, GNAI2, PLA2G2A, TGM1, CAP1, ASPM, KLK7, GRHL1, IVNS1ABP, CAPN2, CLCA2, MZT2B, RRM2, HSPG2, S100A8, SBSN, ITGA6, HMGN2, MALL, ZFP36L2, SPRR2E, LMNA, S100A7, TUBA4A, LTBP1, S100A14, CKAP2L, ITGB6, CRABP2, KRT7, DBI, IGFBP2, S100A10, MYO1B, DMKN, DEPDC1, S100A7A, WNT6, ARL4C, FHL2, CARD18, GPX1, HES4, CDA, CLCA4, STMN1, COL7A1, DTYMK, LAMC2, S100A9, ATP1B1, TKT, F3, IVL, S100A11, SLC16A1, COL17A1, FLG, SMC4, S100A13, SERPINE2, SPATS2L, SDC1, KRT15, S100A4, PKP1, NOTCH3, DAPL1, LAMB3, TMSB10, CDC20, KLK5, HIGD1A, CDCA7

Column: 41467_2023_37377_MOESM6_ESM.xlsx-C3-Wilcoxon_Rank_Sum_Test
Caption: (2) Robust cluster-specific expression in UMAP feature plots and in raft samples by RT-qPCR. (**3**)  Supplementary Data 3
Genes (107): ALDH3B2, LGALS7B, AQP3, DGAT2, DSG1, BTG1, TMEM40, TMEM79, DHCR24, ZNF750, CNFN, GRHL1, KCNK7, KRT10, DEFB1, S100A9, TMEM184A, GJA1, ARL5A, RPL13A, GM2A, CALML3, HOPX, CLDN1, DUOX1, IRX3, POF1B, CYB5A, PPL, GPX3, LRATD1, DMKN, CDKN1A, NCCRP1, PDZK1IP1, MAL2, MT-ND2, ABLIM1, CERS3, KLK7, CYSRT1, TM7SF2, SLPI, JUP, SULT2B1, RPS20, A2ML1, SLURP1, RDH12, PITX1, DBI, LYNX1, SPRR2E, KRT1, ZNF770, CRABP2, BICDL2, S100A7A, H2AJ, CA2, BNIPL, KLK8, RAB25, S100A12, CASP14, GPR15LG, CEBPA, CLIC3, CSTA, PI3, GLTP, TMEM45A, PDCD4, CTSD, SERPINB4, LYPD3, PLA2G4E, THEM5, PERP, EMP2, SPRR1B, SDR16C5, CARD18, SBSN, SPRR1A, NEBL, RPS6KB2, DAPL1, S100A7, ABCA12, S100A8, SERPINB3, S100P, KLK13, PKP1, SDC1, KLK10, RAPGEFL1, CEBPB, KRTDAP, SPINK5, GGH, EVPL, CALML5, SACK1A, KLK11, CSTB

Column: 41467_2023_37377_MOESM6_ESM.xlsx-C9-Statistical_test_Wilcoxon_Rank_Sum_Test
Caption: (2) Robust cluster-specific expression in UMAP feature plots and in raft samples by RT-qPCR. (**3**)  Supplementary Data 3
Genes (604): CD55, H1-0, ANXA3, SHB, S100A8, KLK5, CARHSP1, QSOX1, EIF4EBP2, SAMD9, SCARB2, AAK1, KRT80, GDPD3, NECTIN4, AOC1, KLF6, HM13, BBLN, ZNF83, TOM1, NDRG2, GLRX, ATP6V0B, OPTN, UNC93B1, UACA, LCN2, ARHGAP27, TINAGL1, MUC4, CLDN4, C6orf132, TACC2, CLTC, ABLIM3, MYO5B, BNIP3L, APLP2, TMEM127, STN1, SDCBP2, CXXC5, STK39, SPNS2, PTPN3, LRP10, YPEL5, ERBB2, ABHD17C, CEACAM6, KIF13B, ERBIN, MALL, CHMP2B, EMP1, TAOK3, GSTK1, PADI1, TRAM1, RMND5A, EFCAB14, AHNAK, DAAM1, ZNF217, BCAT1, TMBIM6, SMIM14, NBR1, SLC6A14, BASP1, S100A9, MUC20, MYL6, PRSS27, KRT8, IL1RN, SNCG, FOXD1, ZMYND8, KRT23, SETD7, NSD3, RTN3, PLAAT4, TJP1, IL36RN, FUT3, SMIM5, ZKSCAN1, REL, SRD5A3, MARCO, SBDS, CD2AP, LRATD2, H1-2, RNF39, TMEM80, KRT81, UBALD2, SLC45A4, UBC, SPINT2, RRBP1, RASEF, PDLIM5, MYEOV, SORT1, SPINT1, KRT86, TMEM54, GRK2, PHACTR2, ANXA1, MAL2, LIPH, TMEM59, ARF6, TLE5, TRIM2, WWC1, ST3GAL4, ATG9B, MUC16, ISG15, PPDPF, AMOTL2, SPRR2D, DTX2, ACAA1, ZBTB4, SAR1B, UBE2H, CNDP2, CCNG2, ZNF503, CMPK1, PTGES, LASP1, H2BC12, SPINK5, EPAS1, HBP1, NECTIN2, ITSN2, NCOA3, BCL2L1, LITAF, MAFF, TET2, SCEL, NET1, ACSL1, S100P, PTPN13, H2AC6, ENC1, RIOK3, CAPN1, MMP24OS, DTX4, RAB25, CASP4, SLFN5, GTF2A2, RAB5A, GGT6, ZNF185, TRIM38, CCDC186, ERV3-1, RAC1, CDC50A, ARFGEF1, LLGL2, ZFAND6, MME, MIEN1, GADD45B, CHP1, CCDC9B, PCDH1, SLC60A1, MAPK13, ATP6V0E1, CANT1, MBOAT2, CHMP4C, ARHGAP32, SPRR3, NR1D2, PTPRU, B3GALT4, DNAJC5, DHRS3, S100A12, MPRIP, TMC4, BICDL2, AFF1, USP46, EPN3, TSPAN14, OXR1, ACTR2, PLEKHB2, HEBP2, NDFIP1, RND3, GABRE, FOXO3, GCNT3, RPTN, PEA15, RAB2A, CHMP1B, TMEM106B, B4GALT5, ACSL3, RNPEPL1, MXD1, KRT4, ATP10B, MT-ND2, TRIP10, C3, ANXA11, CTSD, DBP, F3, SERINC2, DAPP1, LRATD1, CD63, GRN, SLPI, PROM2, TPCN1, PIK3IP1, GIPC1, ABHD2, EPS8L1, EPS8L2, DOCK9, ZNF292, CAMK2N1, ADIPOR1, GABARAPL2, IRF1, PEPD, ALCAM, ZNFX1, H3-3A, RNF144B, AZGP1, VWA5A, ZNF91, DENND4C, GRB7, GLUL, RER1, PTTG1IP, LYPLA1, ACADM, ELF3, STK38, TUFT1, CEACAM5, ATP6AP1, ECM1, UCP2, PIP, IER2, AIF1L, COPZ1, PRDM1, SLC11A2, EXPH5, DUSP10, ITGB8, COXFA4L3, ABCD3, GOLGB1, GPRC5A, GOLGA4, TM9SF3, PEG10, TMEM219, OAS1, BLOC1S1, USP53, UGP2, SECISBP2L, SERPINB2, CA13, CPEB4, MSLN, SCNN1A, CD82, USP6NL, CRB3, TTC9, H2BC21, ZFAND5, MYH14, KRT78, FOXQ1, RNF19A, UBE2B, HECTD1, PRSS22, METRNL, TINCR, TJP2, MLPH, MROH6, VAMP8, UPK2, CCDC69, XDH, BEST1, VSIG10, ANKRD9, FUCA1, RAB11A, CAST, MYO6, TMEM184A, PRR13, TSPAN1, TPM4, CD164, SAMD12, ATP6V1E1, PDE4C, VMP1, SYT8, WIPI1, TSC22D4, KRT13, SH2D4A, TXNRD1, FOXC1, CYP4B1, BAG1, IKZF2, STARD10, SAA1, EPHA2, MEF2D, GALNT5, SPSB3, PLS3, SYTL2, KLF5, B3GNT3, AKAP13, ICMT, PLXNB2, STK24, SRSF5, EZR, AGR2, KCTD3, NUP50, WFDC2, PLAAT3, PDZK1IP1, SCNN1B, YTHDC1, DYNLRB1, PSCA, NCCRP1, PLAAT2, RPS27L, H2BC5, YIPF3, ARRB1, SH3GLB2, RASSF7, MAPK3, TM7SF2, MAP1LC3B, WDR26, ZNF117, MARK2, ANXA9, TTYH1, CST3, MARCKS, MUC1, CAMK2G, RMND5B, IDS, VSIR, CHMP2A, TMPRSS4, ATP6V1G1, KLF3, ALDH3B1, CXCL17, FBXO32, PNPLA2, KCNK1, RANBP9, CREB3L2, EHF, ARF1, NHSL3, WASL, ARLN, FTH1, A2ML1, SACK1A, ACBD3, C19orf33, DUSP4, CTSA, STEAP4, LMBRD1, GALNT3, MCL1, TXNIP, PPP1R15A, PDCD6IP, RBM47, SMIM22, VSIG2, LMO7, HINT3, SAT1, PKN2, CYSRT1, LGALS3, EPHB3, MSMB, SPRR2A, ST14, NR2F6, PARD6B, TAX1BP1, STRN, ASAH1, PITX1, ARHGAP5, NIBAN2, RNF141, KRT7, MINDY2, CCNDBP1, RDH10, TAPBP, CSNK1E, VPS4B, PDXDC1, CTNNA1, FAM3C, SAP18, H2AJ, NCOA2, VPS37B, ADGRF1, CNFN, NABP1, APOL6, ABCG1, MAB21L4, CDC42EP5, ARRDC1, TC2N, JUND, RNF11, YPEL3, ABHD12, GABRP, DYNLT1, PPL, C1orf116, RAB11FIP1, CLINT1, HAGH, IFI27, CALCOCO1, AKAP9, TMEM125, GRHL1, B4GALT1, B2M, ALDH1A3, ARHGDIB, MACC1, TMEM165, ANKRD13A, TALDO1, NAPRT, UGCG, ZDHHC13, CEACAM7, FLG, SMAGP, CLOCK, EIF4G2, TMOD3, SNX18, MUC15, TIMP2, VTI1B, CITED2, TJP3, ATP6V0A4, BACE2, GFPT1, PTBP3, RERE, GDF15, MAL, FAM3D, REEP3, NAMPT, ADIRF, SELENOH, TSPAN3, BCAS1, OCLN, TRIM16, ARHGEF28, KLK7, KIF1C, SAMHD1, HSPB8, SFT2D2, PATJ, GPX1, TMPRSS11E, TMC5, IDH1, ATOSA, AFDN, ARRDC3, GSN, SLC15A2, ACTN4, PCMTD1, RASSF5, TACSTD2, KRT18, LYPD2, TMEM238, ABHD5, CHMP5, NT5C2, OXSR1, PRSS8, CLDN7, HACL2, SOCS6, GCHFR, H1-10, RB1CC1, CDC42EP3, CLIC3, KRT15, SCAMP2, PINK1, CTTNBP2NL, UBL3, AHR, TNFAIP2, GOLGA2, GBP3, HPGD, NEBL, SLK, CUL3, MUC21, TP53INP2, NIPAL3, TOM1L2, EVPL, HILPDA, TSTD1, GAN, EEF1A2, SLC25A23, CDKN1A, MFSD6, TMBIM1, SLC16A3, ERBB3, TACC1, VAMP2, VAPA, HOPX, SAA2, TGFA, SASH1, PTK6, RAB9A, SLC44A2, SQSTM1, YPEL2, SH3BGRL2, CMAS
